Paper: PMC5778051
Source: Rummagene, which extracts columns of genes from supplementary tables. Genes are given as human symbols even where the study used another organism, and not in the table's order.

Column: 41598_2018_19200_MOESM1_ESM.doc-0-Symbol
Caption: ≥ 0.3, both. Expressions relative to paired NGT samples are shown in Supplemental Figure **S1A**  Supplemental Figures and Tables
Genes (137): ABCG1, ACKR2, ADGRL1, ALDOC, AMER1, ARL17A, ARL17B, ATAT1, BLOC1S4, BTNL3, C2, C5orf34, CCDC152, CCDC77, CCHCR1, CD163, CD40LG, CD72, CD79A, CD83, CENPO, CTSW, CXXC5, DDX49, DDX51, DDX56, DEXI, DNAJC17, ELAC1, ENTPD6, ERBB2, ERI2, FCMR, FER, GCNT4, GEMIN5, GLMP, GPRASP1, GTF2E1, HLA-DMA, HLA-DMB, IGLL5, IGSF8, KAT2A, KCNQ5, KIF5C, KLF16, KRABD2, LCMT2, LILRA4, LILRB1, LMO7, MATCAP1, MED22, MLYCD, MOV10, MPDU1, MPI, MTHFD1, MTUS1, MUC12, MUC20, MYO1E, NAAA, NCR1, NDUFB7, NLE1, NLRP2, NR1D1, NUDCD1, NUTM2G, OR2T3, OVCH1, PAAF1, PCDH12, PPIAL4C, PPIAL4D, PPIAL4E, PPIAL4F, PRIM1, PRPF31, PRR29, RASGRP3, RBAK-RBAKDN, RDH13, RFX5, RHD, RHOF, RIN2, RING1, RUNDC1, SERF1A, SERF1B, SERGEF, SFMBT2, SFXN2, SFXN3, SH3PXD2A, SLC25A23, SLC35F2, SLC4A10, SNAPC5, SNAPIN, STX8, TAS2R40, TERF1, TNFSF12, TRIM35, TRMT44, TSBP1, TSPAN3, TTBK2, TTC27, TTI1, TUBA8, TUBGCP5, TXNDC5, TYW1, UBE2E2, USP21, VSTM1, WDR46, YBEY, ZBTB22, ZBTB25, ZFYVE9, ZMAT1, ZNF256, ZNF304, ZNF382, ZNF540, ZNF544, ZNF583, ZNF765, ZNF772, ZNRD2, ZXDB

Column: 41598_2018_19200_MOESM1_ESM.doc-1-Symbol
Caption: ≥ 0.3, both. Expressions relative to paired NGT samples are shown in Supplemental Figure **S1A**  Supplemental Figures and Tables
Genes (7): CRY2, GRB10, ID2, PAIP1, PITPNB, SCARB2, SPRY3

Column: 41598_2018_19200_MOESM1_ESM.doc-2-Symbol
Caption: ≥ 0.3, both. Expressions relative to paired NGT samples are shown in Supplemental Figure **S1A**  Supplemental Figures and Tables
Genes (23): BTBD6, CCL3L1, CCL3L3, CDKN1C, DEFA1, DEFA1B, H4C14, H4C15, ITGB3, NCAPG2, NCR1, NOL12, PEX14, PGAP3, QDPR, RMI2, RPH3A, S100P, SLC12A1, TSBP1, UBE2E2, ZNF486, ZNF775
